Paper: PMC4474611
Source: Rummagene, which extracts columns of genes from supplementary tables. Genes are given as human symbols even where the study used another organism, and not in the table's order.

Column: pone.0130593.s006.docx-0-Gene; pone.0130593.s006.docx-0-Ranking; pone.0130593.s006.docx-0-Ranking_1; pone.0130593.s004.docx-0-Gene; pone.0130593.s003.docx-0-Genes; and 9 more
Caption: value, and RPL14 had the lowest SD value across all the samples (Table 2, **S4 Table**)  Ranking of the candidate reference genes by BestKeeper.18 samples were from temperature group as input.(DOCX)  Click here for additional data file
Genes (6): DNAH8, HSPA1A, RPL11, RPL14, RPS23, RPS8
